Paper: PMC7231083
Gene lists read by software from the paper's tables and supplementary files (Rummagene). Names were converted to human gene symbols, whatever the organism studied; row order is not kept.

Column: JIR2020-1372494.nxml--ISG
Caption: Several ISGs have been described in the setting of respiratory viruses (**Table 2**)  Some interferon-stimulated genes that inhibit respiratory virus and flavivirus infectionsViperinZAPTRIM56TRIM21ISG20TDRD7IFITM2/3RyDENOASISG15IFI6TRIM69Schlafen 11
Genes (10): IFI6, TRIM69, ISG20, TRIM56, SHFL, ISG15, SMOC1, ZC3HAV1, TDRD7, TRIM21
